Paper: PMC7170394
Gene lists read by software from the paper's tables and supplementary files (Rummagene). Names were converted to human gene symbols, whatever the organism studied; row order is not kept.

Column: TEMI_A_1745094_SM8408.docx-0-Gene; TEMI_A_1745094_SM8408.docx-0-Orientation
Caption: Supplemental Material
Genes (5): JAK1 IRF9 STAT2 STAT1 TYK2
